Paper: PMC5359882
Gene lists read by software from the paper's tables and supplementary files (Rummagene). Names were converted to human gene symbols, whatever the organism studied; row order is not kept.

Column: 12957_2017_Article_1125.nxml--Gene_symbol
Caption: The genes in DEG**2**  The top 5 genes with high node degree in the FGFR3-centered PPI networkPath lengthKIAA1377POLA2FGFR3KRT8EPHA4
Genes (5): KRT8, EPHA4, FGFR3, CEP126, POLA2
